Source: Rummagene, which extracts columns of genes from supplementary tables. Genes are given as human symbols even where the study used another organism, and not in the table's order.

Genes (393): GABRG2, APCS, CNTNAP5, ACSM2A, GPRIN2, MAG, CLIP3, OR8B4, CRTAC1, PIPOX, TEKT3, CALB2, SNAP25, PROK2, GPR61, TRDN, FAM110B, ADAMTS16, XIRP2, OR10G8, ADD2, EEF1A2, CALCR, VCAM1, LRRC7, PAX5, TINAG, UGT3A2, IFNA4, DIO1, GPR149, RFPL1, ZFPM2, SORCS2, ADAM18, GRIK5, COL20A1, ANXA10, UNC13A, DNAAF1, BTBD17, OR8I2, FGG, SI, NAALAD2, CA2, COL6A5, SLC17A1, RERGL, OR56A3, BNC1, STXBP5L, PCSK2, HAPLN4, COL8A1, OR6F1, DBX1, TNFAIP6, BICC1, SPMIP7, IFNL1, IHH, INSRR, DDC, DLL3, IFNL2, DCC, ST18, TRIM54, MMP9, LHFPL7, RBP3, OR6P1, UQCRFS1, SHOX2, DNAJB8, HPCA, ST8SIA3, CBS, MYOD1, COMP, SH3GL2, PTPN5, TRHR, ZDBF2, CRB2, OR8B8, CNGB1, KCNH7, BFSP2, PTH1R, TAAR8, JAKMIP2, AGT, LRRN2, ACTA1, GC, SPEM2, ALDH1L1, UCHL1, SOSTDC1, NEURL1, COL4A4, OR52I2, PRSS35, PRDM9, ERP27, TEKT1, GABRB2, GPC5, SLC2A2, SCN8A, LRFN5, SLC6A15, BTNL8, MOGAT3, FAM194C, INSM2, NCAM1, PXDN, SERPINA5, MYO3A, SLC39A5, CD300E, SIX6, RYR1, AFP, ACTL8, TNIK, CDHR4, SYNDIG1, OR6C3, PITX3, CDHR3, CLSTN2, C1orf94, IYD, SNTG1, NEFL, OR2AG1, HFM1, UNC13C, ALPK2, TEX15, PRODH2, GLRA3, CATSPERG, CNTFR, CLCNKB, DLK1, CWH43, RXFP3, PXDNL, HMSD, MYT1, TAAR2, GPR142, SHISA6, KCNJ3, OR52W1, CDH9, CNTN6, ITLN1, RASGRF1, GPR78, CDH16, KCNJ4, NPY1R, KCNA6, PNMA2, AMER2, SLC6A17, ADCY2, SPSB4, ENPP7, FSHR, ATP1A3, ZNF648, SYT9, SELENOV, TPO, SCN4A, SOX11, BTNL2, NEUROD6, LRRC46, JPH3, STMN2, NCAN, ATP8A2, RBMXL2, ALX1, NLRP11, CORO6, GPR6, OR9I1, KIRREL2, KCNB2, MAL, GABRA6, B4GALNT1, KCNV1, AGTR1, PCDH10, NTRK1, ISM2, CHRNB3, FXYD7, ZNF835, NOVA1, STAC, KCNC1, WDR88, FRMD1, SGCG, SYCE3, PON1, CABP2, GZMB, CSH2, HOGA1, OR4C16, DPYSL5, CR2, OTOF, MKRN3, PPARGC1A, IMPG2, ELAVL3, OR2B6, GRIN2A, ADARB2, OR4N4, MX2, ARHGAP29, MT1B, LGI2, ADRA1B, PRM2, TH, KCNJ10, CATIP, EPHA6, HTR1E, COL22A1, KRTAP5-5, SUGCT, SPOCK3, RUFY4, LRRK2, HPDL, IFIT1B, SLC19A3, C6orf15, TGM1, DDX25, GFPT2, PADI3, TFAP2B, TMEM169, OR2B2, TNP1, MSC, ACTL6B, OR6N1, MDGA2, LGALS2, ZMAT4, KNG1, OR51B6, SLC17A7, OR10X1, OTX2, ELOVL2, SORCS3, KLK8, TMEM207, NPSR1, GAS2L2, HS3ST6, SAMD7, VAT1L, LHCGR, ZNF334, KCNK9, GAP43, KCNT2, TPPP3, OR52E2, LHX1, DNAI1, PRSS21, OR4C6, EXOC3L4, KCNJ16, CD22, CALN1, NPC1L1, SYT4, OR52A1, TMEM171, ZNF679, ACSM2B, GFAP, PHACTR3, AZU1, LRRN4, SBK2, MROH2B, KCNK2, CCDC185, CASR, LRRC18, DUOX1, SLC43A1, GRM4, NHERF4, GRID2, CDH19, CCL18, GRIK2, MGAM, MGAT4C, CTCFL, KCNJ6, RNF212, PCSK1, GK2, GPR158, TMEM151A, GCGR, IZUMO2, HOXA4, OR6C70, DISP3, RFX4, OR5B3, TMEM82, ELOVL4, SLC6A19, ST6GALNAC5, TSPEAR, NPR1, LBP, SPATA16, PCDH15, GPR179, PPP2R2B, SLC17A2, ONECUT2, UGT3A1, GARIN5B, NEUROD4, ELFN2, CPLX2, LRP2, GLIS1, UMOD, NEFH, CNBD1, TEX19, GRIN2B, RGS9, CCL24, IGF2BP1, KCNK10, KLK5, ZNF804B, IGDCC3, PDYN, BEND4, COL6A6, BHMT, CPS1, SUCNR1, AP3B2, COL10A1, PTX3, DOK5, COL24A1, TF, HTR6, CPEB1, DNAJC6, ASCL1, CYP2C18, MYH4, EYA4, EPHB2, DYNLRB2, ARSI, GLP1R, LIF
Column: 12859_2017_1891_MOESM10_ESM.xlsx-Sheet1-Additional_file_10_-_Summary_of_395_non-SMGs_showed_different_expression_patterns_in_the_groups_of_FIGO_stage_patients
Caption: stage group and advanced stage group of ECs, we identified 395 non-SMGs (Additional file **10**)  Summary of 395 non-SMGs showed different expression patterns in the groups of FIGO stage patients. (XLSX 34 kb)

Genes (1043): OR8B2, KIF3C, LRRN2, LBP, GAS2L3, MELTF, INSRR, CALCB, SLC30A2, LINGO2, RYR1, HOXA13, SORBS2, SUCNR1, GPR78, RGS9, KNG1, SLC38A8, EFHB, POU3F3, AADACL2, AHNAK2, FRMD1, STAC, SYN3, SLC6A7, NDRG4, CYP27C1, MTNR1A, SLC6A2, BTBD17, ADAMTS16, CLXN, CFAP184, ADCY5, AVPR1B, STAC2, HOXA4, CPNE4, CTNNA2, TENM2, SPHK1, TSPEAR, SOBP, PAX2, VIM, SEMA6D, SHISA6, LRRC3, GPR62, C4BPA, CD109, GPR17, SERPINA11, P3H2, SELENOV, LRIT1, KIAA1549L, CCDC39, SLC8A3, NAALAD2, SLC26A7, CD8B, PDPN, CDH23, CPT1C, PARD6B, ARMC3, PCDH8, CDCA8, OSBPL6, CASR, TNR, SEZ6, FAM24B, HTR6, SBK2, KRTAP10-10, NOVA1, LRRTM4, KCNJ4, CFAP54, CFAP251, CORO6, P2RY12, PLCXD3, OLFM3, PIP5KL1, FSHR, MX2, COL20A1, EFS, PDCL2, FXYD7, DYNLRB2, HAVCR1, GCKR, ALK, ADAMTS19, LRRC46, ERBB2, TAAR8, IL19, GPR3, EPHA6, SORCS3, SYNGR3, CCIN, EPHB6, GPLD1, RCOR2, SLC17A1, RPH3A, SIX6, NRG3, SLC22A16, UNC13D, CYP2C18, KCNJ3, CTCFL, TPO, IFNA13, ADCY8, TEKT3, CPEB1, KIF5A, NCAM1, DEFB126, SLC8A1, GPCPD1, TTC16, ESPL1, RRAD, GRIK5, SRSF12, ADGRL2, OR3A3, GPHA2, CSH2, SNTN, CES3, KLHL40, FAM20A, CADM2, ASS1, DNAH12, TRIM29, SLCO4A1, OPCML, CEL, ELOVL4, TMEM169, LMO1, SLC38A1, TM4SF4, ADRA2A, SLC5A1, GAP43, METRNL, USH1G, SACK1D, BCL2L15, COL9A1, NPAS3, DRC5, SLC38A4, UGT1A5, NKD1, NWD1, PRM2, C10orf62, GLRA3, ZNF334, UCHL1, GALNT4, CST4, PCDHA12, DCST2, PRDM13, NXPH4, IFIT1B, SNX32, CFAP61, ANGPTL7, MED12L, DLX3, PSAT1, CNBD1, SAMD7, CLCNKB, BMP7, IL12RB2, CACNG4, ATP1A3, SHISA3, IKZF3, ITGB3, ANKFN1, RAG2, OR10R2, IGFBP2, SAXO2, NEK10, MAB21L1, BHMT, CATSPERG, PIPOX, CLEC18A, CHI3L2, KIF5C, POU3F2, DNAAF1, RSAD2, KIRREL2, UNC13C, RSRC1, SEMA6C, AXIN2, PRDM9, CNTN6, TSPYL6, SLC19A3, OR9A2, SPOCK3, GRM4, ARHGAP29, CDH9, FZD7, CABP2, DYNC1I1, OR4K13, ZBP1, CRYAB, FGF12, F13A1, STARD6, TRIM46, COMP, NEURL1, CYP2C9, IGF2BP1, CBS, BTNL2, KRTAP10-9, GBP5, PTPN13, CFAP161, MROH6, GALNT15, FMO2, GCNT1, VSX2, OLFM2, ADAMTS20, CCDC63, CDON, LGALS2, PRSS35, TAS2R1, JPH3, HOXC8, IPCEF1, OR2B6, LGI3, TINAG, KCNJ16, BMP3, CCL18, GALNT8, EPPK1, NTNG1, XKR6, TULP1, BACH2, OR5H6, ZDBF2, ADAMTS15, OR11H1, PRKCG, GPRIN2, COL4A4, TTC21A, PIGR, RALYL, OR11H12, ITGB6, HOXA7, TANC2, CRHR1, DLK1, SLC7A2, SCN2A, ADRB2, GPR142, DNAJC6, MEOX1, MCHR1, ZNF679, ANKRD34C, MICU3, TENM4, OPRK1, CALB2, TMEM171, ADORA1, GALNT13, PLPP2, SPSB4, RRM2, MLN, OR56A3, LELP1, SLC40A1, ZNF516, KANK4, INSL6, ZNF560, NTF4, OR52L1, MYH7B, PRRT4, SLC43A1, TMED6, SLC18A3, ZFP42, CRB2, EVPLL, EREG, FKBP6, DLGAP5, PGBD5, OR1E1, TRIP13, IRF2BPL, MBOAT2, PPP2R2B, ERMN, UGT1A4, ESYT3, SLC6A15, TRDN, PLA2G12B, PTPN5, LRRC18, LHFPL7, PLA1A, KIF1A, OR2C3, SOSTDC1, NTRK1, SLC22A17, SLC12A3, HYDIN, DEPDC1B, RASAL1, CR2, DNAH9, DOCK3, SPHKAP, TMEM38A, RSPH9, TRIM71, ABCB11, NTRK2, MAST1, PBX3, FBN3, CXCL5, PCDH20, CDH19, NXPE2, SYCP1, GNG4, CFAP52, NEIL1, ESRRB, ALPK2, BAALC, ANO1, CDHR4, KIFC1, TNFAIP6, NELL1, OR4C46, IGFL3, TUBB6, TLL2, BEND4, ZNF229, OR10H1, MB21D2, PTX3, ZSWIM2, GRB7, APCDD1, CAND2, SEC16B, STAT1, EXTL1, CPA4, PRELID3A, DNAI2, IHH, OR5AK2, FST, FAM13C, LIPH, SLC17A7, ADRA2B, MYBL2, NPR1, POLQ, OR2B2, COL26A1, CCDC170, PTH1R, ALX1, MMP10, ABCA3, DMBX1, COL19A1, ITIH1, DBH, MUC6, LRRC23, PLG, KLC3, PNLIP, NCAN, SCN4A, CNR1, JAKMIP2, DSCAML1, AMHR2, SCUBE3, FMO5, KCNQ5, CD22, KCNK2, CNTNAP5, PZP, EPHB2, GPR158, COL22A1, ADH6, MYH4, DCC, KCNA5, TTC29, AZU1, CIMAP3, TRHDE, LOXL4, ZNF804B, COL25A1, LGI2, TMTC1, HOXA9, DDX25, TSPYL5, OR52W1, CDHR1, ABCG4, ACCSL, BFSP2, IFNL2, ELOVL2, PRAMEF4, CRTAC1, HPSE, GDF5, HBD, SNAP25, KCNV1, TAF4B, H2AC1, TMEM82, CACNA2D1, DUOX1, MYO3A, SLITRK1, CUBN, ADAM28, ABCC12, ACTL8, HSD17B3, ACSM2B, HORMAD1, GARIN5B, CPS1, WNT7A, UNC13A, BTNL8, ECM1, KCNC1, FAM167A, CARMIL2, SLCO3A1, MAG, MYBPH, UGT1A10, HNF4A, TEX19, IZUMO2, FBN2, HOXA1, MYH1, CDC20, KPRP, CACNA2D2, KCNK10, C3orf22, KIF2C, GLP1R, ADGRB2, CYP4F8, KCNK9, GAST, BRINP2, TMEM63C, COL28A1, BTN1A1, PCOLCE2, RXFP3, THEMIS2, TRIM54, IL22RA1, LMO3, CDC25A, GALNT14, DRC1, ZMAT4, LHX1, ATP2B2, SCN8A, CHRNB2, DLL3, TEX15, DNAH6, CUZD1, DDC, APLP1, LRRC43, TMEM121, ACTA1, CXXC5, KCNH2, SLC17A6, CDH17, SNTG2, TSNAXIP1, ACSL5, BMPR1B, SYT4, PXDN, CNGB1, DMBT1, KRT76, LGALS4, PALMD, KCNN4, GFOD1, CSPG5, BEST3, LRRN1, CCDC13, CIB4, CRIP3, KCNRG, LEF1, LRRC36, ATP6V1B1, BICC1, DCLK1, KRT40, OAS1, FSTL5, SLIT1, RASGRF1, RAX, DOK5, CNGA4, HAND1, MYO7B, FAM184A, PITX3, PTPRN, ATAD2, COLGALT2, TRIB3, CHIA, GABRG2, KIRREL3, KCNQ2, SPATA22, NECAB2, MEPE, MSX1, HS3ST6, PHOX2A, TOGARAM2, TTK, TPTE, ALOXE3, TAFA1, LCE1B, KCNA6, HOXA6, LPA, IQUB, SMPD3, PEG10, KCNH5, SCN1A, UNC5A, GPRC6A, DNAI3, GAS2L2, CEACAM21, H1-6, DNAI1, TUBA3D, RSPH1, MLPH, NR6A1, N4BP3, CDC7, COL23A1, IFNL1, ADCY9, ISM2, FAM81B, ADH1A, NACAD, HOXA3, BEND6, CACNA1S, ZMYND10, VWA2, KRT81, ELOA2, MUC5B, RP1, ATP8A2, C6, OR13A1, GNB3, HCN1, RSPH4A, GPR6, ART3, ZPLD1, RNF212, THRB, TMEM151A, EEF1A2, GRID2, OCA2, BAIAP3, SLC47A1, B3GALT1, LHX9, MYC, DPYSL5, SLC39A5, FNDC7, ECT2L, GPC5, MAP4K1, FRZB, SPEG, FBLN1, SORCS1, OR52M1, TAS2R38, IGFBPL1, MS4A8, SOX11, ROBO3, SORCS2, SPON1, BUB1, HIC2, TRIM9, EN1, TACR3, NOTUM, CRB1, PGR, TEKT1, COL9A3, HENMT1, LRP2, COL6A6, TMEM59L, GRM8, ACSM2A, ADARB2, TNIK, SPATA31A6, ZIK1, DRC7, ANKRD30A, PCDH9, IGDCC3, BEST2, SLC23A1, GABBR2, MGAT4C, TMPRSS13, ST8SIA4, GLDC, C1orf87, C20orf141, GABRG1, ZNF98, CNTFR, CALN1, WDR93, DPP4, ONECUT2, TRPC7, RIMS3, KCNH7, RAD51AP2, ARSI, CLEC2A, DNAI7, PPP3R2, OTOF, CGA, LRRC7, EPDR1, SLC2A7, AP3B2, SERPIND1, MAL, OR10H5, ESR1, CNIH3, UGT3A2, NPFFR2, NKX6-1, SYT6, ITPRID1, FAM135B, SCNN1G, PCDH15, KCNQ3, PCDHA11, SYT14, GLIS2, HOXC10, WDR87, DNAH10, FOXG1, CDH16, VWA3B, ST8SIA3, CDHR3, PTH2, KCNT2, NTF3, CDKN2A, INA, FOXA2, RPL10L, ADGRF1, TFAP2B, CCDC27, KCNB2, RIIAD1, PDYN, SGCG, MRAP2, RANBP3L, UGT2A1, GSTA3, TCF7L1, ITPRIPL1, AK7, GFRA1, MYH7, IFNA4, STON1-GTF2A1L, ASTL, PADI6, PXDNL, PPFIA2, EXOC3L4, ASB10, C8B, AJAP1, SLCO2A1, CYP4X1, ITGA7, ZNF99, SEL1L2, SHOX2, RBM11, CFAP43, DOCK5, OR8B4, C1orf94, HPCA, ASXL3, KHDC3L, ME1, ATP13A5, GFPT2, ADGRG6, BSN, SYNDIG1, PLA2G2C, SIDT1, CFAP65, CLCN1, MYH6, NBPF6, RUNX2, ASPHD1, DGKG, SLC6A13, LRRN4, POU4F1, IGF2BP2, PKHD1L1, CLSPN, LRGUK, KCNK6, ARC, CLSTN2, SHOC1, RGS22, SPTBN4, TPPP3, CSF3, NME8, EPHB1, CPXM2, GPRC5B, ZPBP, GOLGA7B, ADD2, PALM, FIGN, OR52E6, ZIC5, FAM149A, ZNF835, PCDHB6, PACRG, MOGAT3, SLC16A10, VAT1L, MORN5, PCSK1, RFC4, HPDL, GRIN2B, SPATA19, CCN6, ADAM7, CIP2A, DCHS2, OR3A1, PYGM, SLC6A3, FAAP24, TH, CFAP95, HAO2, LIPG, RFX4, ELN, HFM1, GPR156, CD300E, DTHD1, TXK, CA2, PHYHIPL, ZYG11A, ADRA1B, CPA1, SPEM2, CFAP300, NOL4, KLK8, PHACTR3, ARHGAP26, TBR1, MYCBPAP, PCSK2, YBX2, GDPD5, SLC12A5, C7orf57, ELFN2, CWH43, ZMYND12, CARD11, BHMT2, SERPINA3, NPTX2, HGD, OR1F1, TUBA3C, PCDHB5, DPP6, EFCAB6, FBXL16, ANAPC4, ACR, CRIPTO, CLDN11, ZNF727, CDH18, SLC6A17, PLA2G2F, LRP1B, CHRNA3, CRABP2, EGF, HAPLN4, TAAR6, KCNK3, GPR179, NDST4, LHCGR, NOS1, GFAP, AGBL2, FAM110B, MIOX, COL11A2, NTSR1, SULT1E1, MAP3K19, CFAP58, KRT3, CCDC60, BARX2, TBX4, NLRP7, GABRG3, CLDN10, GZMB, DSEL, ADAM18, DNAH5, TNNI3, ERBB4, CACNA1B, DRC2, MGAT4A, DEPDC1, SSC4D, SUGCT, ODAD2, BOC, WDR88, ZNF385B, COL6A5, GABRB2, DBX1, TUBA8, CATIP, SCNN1B, SPATA18, NPFFR1, PSMA8, HOXC6, UGT1A1, PCK1, MKRN3, UGT3A1, MAP2, MYOD1, VIL1, CLDN9, OR6N2, FGFR4, AMER2, TRAF5, HTR3A, ACTN2, PADI3, CYP2C19, EYA4, NT5E, HERC5, H4C6, ZNF648, C11orf16, B4GALNT1, DNAI4, SIX2, NHERF4, MAMSTR, ST6GALNAC5, PROK2, DNAH3, SCN9A, SPIRE1, FAM81A, MUC17, OR9I1, OR4C6, WFDC12, E2F1, GPRIN1, SALL4, MEGF6, PTPRT, SPDYE4, GCGR, LRFN5, HAS1, ZFHX4, KCND3, HELT, UQCRFS1, XKR7, ERICH3, TPH1, ZBBX, KLK5, CLDN16, EDAR, TMEM231, IMPG2, TGM1, GLIS1, CCDC185, HMSD, PCDH10, PPARGC1A, DIO2, TMEM114, PLXNA4, MYT1, KIRREL1
Column: 12859_2017_1891_MOESM2_ESM.xlsx-Sheet1-Gene_Symbol
Caption: the high grade group. In total, 1053 non-SMGs were selected as DEGs (Additional file **2**)  Summary of 1053 non-SMGs showed different expression patterns in the groups of histological grade patients. (XLSX 80 kb)

Genes (58): SLC1A3, ARID1A, ZRANB3, DIAPH1, SOX17, ZNF620, CHD4, ERBB3, TXNDC8, PIK3R1, ARHGAP35, SELP, NRAS, ADNP, GNPTAB, DNER, TP53, ANK3, RSBN1L, TBL1XR1, TCP11L2, KRAS, PPP2R1A, TAP1, CCDC6, FBXW7, PPM1D, MYCN, CUX1, POLE, FAT1, PIK3CA, PTEN, EIF2S2, MORC4, SGK1, TPX2, BCOR, SPOP, EP300, SLC44A3, CAP2, MICAL2, CCND1, ING1, ALKBH6, ZFHX3, SOS1, INPPL1, ARID5B, CTNNB1, SACS, FGFR2, CTCF, AKT1, KLHL8, TTLL9, ZNF471
Column: 12859_2017_1891_MOESM1_ESM.xlsx-Sheet1-Table_S4_The_list_of_significantly_mutated_genes_SMGs_in_ECs
Caption: expression matrices. In our study, the mutated genes excluding the 58 SMGs (Additional file **1**)  The list of SMGs in ECs that were collected from the website. (XLSX 10 kb)

Genes (1259): OR10G8, TRPC7, PADI6, RASGRF1, DOCK3, GPCPD1, MYH1, OR52A1, GRB7, JAK3, XKR7, SIDT1, CLSTN2, SPATA31A6, SHISA3, KCTD16, TPO, FBN2, ACMSD, PXDNL, PTH, SPEG, ADRB2, KCNK3, SLC4A10, ZNF385B, NXPE3, RAX, FAM20A, ALPK2, ARHGAP29, KCNN4, TNNT3, KCNK10, CUZD1, RASAL1, TENM2, CX3CR1, COL28A1, FSHR, SLC23A1, KCNH2, LIF, SLC5A1, PMP2, ASPM, RUMY1, ARMH4, POPDC3, CDH20, GLIS1, DIO1, OR2B2, MYH6, TRIM54, FAM24B, ALX1, GABRG2, NCAN, DCLK1, AGBL2, MMP10, RANBP3L, MSX1, ZNF679, GFPT2, SOBP, OR52M1, DSCAML1, PIP5KL1, IMPG2, BEND4, KIF1A, GPR158, CFAP65, MBOAT2, SCNN1B, FXYD7, ISG15, RNF212, RGMA, CCDC60, GPR149, LRRTM4, HPCA, SYT14, TAAR6, PTGIS, TBR1, METRNL, UGT1A1, SCG2, TSPAN18, CACNA1A, SIX2, PALMD, CALN1, KIFC1, BMP7, VAT1L, SLCO4A1, DEPDC1B, PITX2, EXOC3L4, IGFL3, APBB1, NOS1, TULP1, GABRA6, HERC5, TUB, SSC4D, MAP3K19, MCHR1, HOXA7, DNAI1, CRYAB, CDCA8, CCDC63, ZFPM2, LRP1B, GJA4, VIL1, MAB21L1, PGR, OR10R2, LIPI, RXFP3, ZNF835, POU4F1, SLC2A2, NEIL1, MTUS2, PSMA8, ACTL8, STAT1, GPR62, C4BPA, GPR3, ENOX1, BEST3, LGI3, HAVCR1, NHERF4, GALNT13, ZMYND10, SAMD7, MAP4K1, SGCE, CHAT, PTX3, COL22A1, GLI3, SYCP2, COL26A1, PCDHB6, FRMD1, CACNA2D2, TRPM1, IGFBP2, SCN9A, RPS6KA5, EVPLL, NCAM1, CYP4F11, LMO3, BEND6, NPY1R, EYA4, HPDL, KHDC3L, MAL, JAKMIP2, BNC2, SPATA19, ST18, MKRN3, OAS1, CDH17, MB21D2, GLI1, NEUROD6, TNP1, GSX1, DBX1, SLC12A3, LRRC18, PITX3, PCDH20, CEBPG, SLC30A2, BARX2, MRAP2, SV2B, SLITRK1, SLC39A5, VWA2, MX2, ASPHD1, SKIL, EFNA5, CNNM1, COMP, SMPD3, NDRG4, KLHL14, SOSTDC1, SLC17A2, WNT7A, TMEM82, UGT2A1, KCNJ10, ACSM2B, PADI3, NLRP11, PYGM, ACADL, KCNG2, NEFL, INSM2, GRIA2, SLC7A7, PLA2G2F, CATIP, AFP, ANKRD30A, IL22RA1, OR5P2, SMCO1, CIMAP3, OR10P1, PRDM11, HMMR, KIRREL1, LIPH, HOGA1, ATP8A2, LRP2, SORCS2, TBX4, TOX, FBXO39, KDM4E, CALCR, OR11H12, HMSD, DNAJB8, INA, WDR88, PPM1J, NR5A2, SLC38A4, DNAI4, ROBO3, UCHL1, P3H2, IFI44L, TNR, SCN2A, NAALAD2, TSPYL6, GREB1, LRRK2, SEMA6C, KCNQ2, ARMC3, BTNL2, LRRC46, UGT1A10, AGT, INSRR, ANKS4B, OR1E1, CDC7, C11orf16, NLRP7, NEURL2, NXPE2, CDH18, SEMA6D, BACH2, FOXG1, ADAM28, ST6GALNAC5, HOXA4, SYCP1, MAPK8IP2, LGI4, POU3F3, BMP3, SUCNR1, MMP9, TMEM38A, BFSP2, CYP1B1, TACC3, PARD6B, SUGCT, NAA11, CPEB1, LBP, PLIN2, NT5E, OR10X1, OTX2, CTCFL, TAAR2, SPHKAP, FAM81B, KLK11, OR10G2, SLC18A3, TSPEAR, ATAD2, COL24A1, FIGN, HAS1, PPP2R2B, SI, FCRLB, KRT76, FNDC9, ST8SIA3, SNTG1, RALYL, SLC6A3, GLP1R, RIIAD1, GFOD1, SLC1A6, TNNI3, ALOX5, HS3ST6, HOXC8, MTSS1, CPNE4, CFAP251, PCDHA11, GRIN2A, CHRNB2, SLC36A4, C3orf22, OR6C3, ADAMTS19, GNG4, ANO1, SLC51A, CLCN1, TEX15, UNC13D, WDR87, OR2J3, MYT1L, COL6A5, NOL4, EPHB1, GABRB2, CRYBA2, TACR3, SPSB4, TEKT2, N4BP3, KIAA1549L, RERGL, TANC2, NTF3, PLXNA4, CRABP2, SPIRE1, ZNF99, PDPN, LRRN2, PTPRD, TF, GRIK5, ADAM32, CFAP161, ADAMTS16, GPRIN2, IGSF9B, ISM2, TUBB6, TGM1, SLC22A17, PALM, ADD2, APCS, OR2AG1, COL9A1, CLCNKB, ARHGAP26, OR3A1, SCNN1G, CENPF, NPFFR1, DLK1, GCKR, SNTG2, GCGR, CNTN6, GALNT16, PCOLCE2, EEF1A2, NELL1, ADRA1B, SYT4, ENPP3, BTBD19, KLK5, CRB1, NR3C1, OR9I1, DRC7, CYP2C18, GLIS2, OPCML, SLC5A11, FAAP24, MEGF6, KIF5C, COL6A6, ERP27, PACRG, OR4N4, CTNNA3, LRRN1, ERMN, SORBS2, KCNK6, CDON, CHRNA5, KLK8, CACNG4, TMEM207, BAALC, MLN, FOXA2, IGDCC3, KCNK9, OVCH1, CENPV, PRAMEF20, CACNA1B, FGF12, PIPOX, MAMSTR, COLGALT2, ADA, SCN8A, SOAT2, ADRA2B, RNF112, TMEM169, KCNA5, SNAI1, ACSM2A, NTRK2, GREM1, NTF4, DNAH9, EBF3, RBM11, MYBL2, MCM8, PXDN, CCNO, ITLN1, MAG, CNTFR, GDF5, GINS1, CDH19, GAP43, PRAMEF4, DSEL, PCDH15, GPC5, POU3F2, OR52K2, NPC1L1, MOGAT3, EPHB2, CDH16, PTPN5, DGKG, MTNR1A, LGALS2, ZMAT4, TAAR8, TMED6, CES3, CGA, NUF2, GRM4, NECAB2, DOK5, RFPL1, COL25A1, CALCB, DNAAF1, TRIB1, MUC5B, ELFN2, ADCY2, ALOXE3, ANXA10, OR2B6, VIM, CNBD1, PCDHB5, CYP4F8, RNF213, CR2, SLC2A1, VWA3B, OAS3, TRIM71, BEST2, APOB, HPR, IFNA13, DYNC1I1, BUB1, TMEM151A, TRIM9, NOTUM, C1orf87, USP44, MED12L, CTHRC1, ACTA1, NR6A1, DLL3, ART3, IGFBP5, C10orf62, JPH1, THBS3, SNTN, UNC13A, LELP1, KCNB2, PCDH9, GZMB, CASR, CLEC12A, F2, ACTN2, SAMD4B, MROH2B, CSH2, SERPIND1, DDC, CLIP3, ZMYND12, ST8SIA4, SLC8A1, SLC26A9, TMEM59L, ADH1A, TAGLN3, BSN, C8B, NAAA, HCN2, OR6F1, ZBBX, SPTA1, TMEM171, CFAP43, ATP11B, SPMIP7, TMEM74, TTC29, TMEM231, GPRIN1, BHMT2, HOXA6, RCOR2, IFIT3, SOX11, PZP, CRIPTO, ASTL, MSC, RUFY4, ADAMTS12, OR8K3, ELOA2, RIMS3, CDH23, LRRN4, SLC17A1, ECT2L, OPRK1, OR1F1, VSX2, PRRT4, SLC6A15, ADCY8, TTK, TSPYL5, CDHR4, TRIM67, NPTX2, ASXL3, DISP3, GK2, SLC40A1, RGS22, KCNRG, FGG, HOXA13, ZFHX4, NGB, GAS2L3, PCDHB15, EN1, GPR156, IFNL1, MYH4, GFRA1, ADGRF1, ASS1, GCNT1, GALNT4, NTRK1, SALL4, ZPLD1, SCGB1C1, MELTF, ADGRB2, DOCK5, KIF23, FOXP4, GABRG3, HCN1, ZDHHC1, LHX1, KCNA4, NDST4, OR5AK2, PRSS21, JPH3, ISL1, TAF4B, OR4K13, RRM2, DDX25, GABRA1, ZPBP, TNFAIP6, PROS1, PRKCG, LRRC7, NTS, ACTRT2, CRB2, GALNT15, B3GNT3, ZIK1, HNF4A, EREG, DNM3, ME1, GPR6, IFIT1B, CLDN11, CTNNA2, GLRA3, SIGLEC1, MYH7, SLC6A17, MAP2, GARIN5B, DUOX1, SYT16, MLPH, STAC, ZNF648, RSRC1, KIF5A, FN1, BTNL8, IFNA4, ADRA2A, ABCG4, ERICH3, MYOD1, MN1, CACNA2D1, ASCL1, CTNND2, S1PR5, APLP1, HTR1E, FLRT3, RAG2, GPR78, ESYT3, LRFN5, CPT1C, SLC6A7, CDHR3, MYC, ARFGAP3, PRDM12, ZNF804B, KLC3, CRHR1, FAM110B, TEKT1, SLC35F5, TENT5C, TOP2A, CDH9, GSTA3, TPPP3, MBD3L2, PBX3, LEF1, EPSTI1, TRAF5, ABCA3, COL8A1, GNB3, SULT1E1, HROB, LINGO2, ITGB3, SACK1D, CPXM2, TRIM58, CUBN, IGF2BP2, PNMA2, OR5B21, CXXC5, SPHK1, BTN1A1, DCHS2, PTH1R, TMEM121, EXTL1, PRM2, PLPP2, GDAP1, ADAMTS20, NRG3, SIX6, KRTAP5-5, CCIN, PRSS35, SCAND3, WSCD1, DRC5, PTPRT, C1orf94, UGT3A2, H2AC1, TTC21A, SHOX2, COL4A4, OR11H1, ONECUT2, TENM4, FAT3, CD22, BHMT, KRT84, SPATA18, TRIB3, UMOD, CSPG5, CDHR1, DNAI2, OR11L1, CHRNB3, CFAP58, SPEM2, SLCO3A1, CBS, ANGPT4, CYP2C19, CFAP20DC, HPSE, CRTAC1, FGFR4, SNAP25, ITGB6, KCNJ16, PSMD3, MROH6, CCDC27, CABP2, UGT3A1, RP1, ADAMTS1, BAIAP3, ADCY5, SLC6A13, OTOP3, THRB, HBD, GFAP, ECEL1, GPRC5B, E2F1, OR1I1, SCIN, HFM1, OR6N2, CNGB1, TUBA8, KPRP, KCNJ3, OR52E6, OLFM3, ZFP42, PHLDA1, SLC19A3, XKR6, BTBD17, GLDC, SLC2A7, ASB10, PIGR, CDKN2A, SELENOV, AZU1, DNAI3, ZNF98, CYP1A2, GALNT14, RSPH4A, FOLH1, LRGUK, KRTAP5-6, RPE65, WDR93, ZNF727, ANGPTL7, MYH8, LHCGR, TRIP13, RYR1, DEPDC1, CDC20, CORO6, DCC, ADCY9, DNAH12, SLC12A5, DNAJC6, SLC38A1, GPR179, TEX19, RFX4, TESC, KCNQ3, SLC43A1, PTPN13, CIB4, KCNK2, PCK1, THEMIS2, TRDN, RBP3, MUC17, IHH, TRAF3IP2, ALDH1L1, TNIK, HAPLN4, EFCAB6, PCSK2, RGS4, MYO7B, SRSF12, LRIT2, CA2, HTR6, HELZ2, SNX32, CLSPN, AJAP1, SYNDIG1, UGT1A5, OR6N1, CSF3, CYP2C9, BICC1, NKX6-1, ADGRF4, LIPG, INSYN2B, NTSR1, ADAM18, HHIP, CCDC150, KANK4, MPPED2, DBH, KASH5, MAT1A, ELN, SLC17A6, NIPAL4, COL23A1, ARPP21, KCNC1, CCDC170, KCNQ5, GRIN2B, CATSPERG, ITGA7, LRRC2, UQCRFS1, FAM184A, ITPRIPL1, MYT1, YBX2, COL20A1, WFDC1, FSTL5, STK32C, ELOVL4, BNC1, LEFTY2, NOVA1, EYA2, COL9A3, SPATA16, SCN4A, STON1-GTF2A1L, NEURL1, ACR, TINAG, TRHR, WFDC12, ANKRD27, DCST2, RGS9, CARD11, ODAD2, PSAT1, HELT, GC, IGFALS, CCL18, KLHL1, ALDH1L2, FNDC7, CHST6, DIAPH3, KCNT2, COL11A2, RFPL2, PLD3, GPR61, CADM2, FAM135B, OR8B4, TFAP2B, PHOX2A, MGAT4A, CCDC185, MEOX1, HP, KIAA0319, FAM149A, GRIK2, DNAH3, MYBPH, NPR1, TM4SF4, RFX6, SYNGR3, PGBD5, ALOX12B, FST, ERBB2, OR5B3, DNAI7, NEFH, OR6C70, P2RY6, CCN6, NME8, SH3GL2, RSAD2, NOL4L, AHNAK2, LMO1, AGTR1, ADORA1, HTR3A, SHISA6, TRPM5, KCNV1, LRRC36, PIMREG, ZNF334, IQUB, KCNH8, IL24, NWD1, TEKT3, ANKFN1, BOC, KCNJ6, LRRC3, TOGARAM2, TXK, ADAMTS15, PNMA8B, NPFFR2, HIC2, GABRG1, KIF3C, AP3B2, B4GALNT1, ESR1, ESPL1, IFNL2, KCND3, LOXL4, KLHL40, SLC17A7, GPR142, ANKRD7, CCL24, CALB2, UGT1A4, SLC16A5, PTPRN, ELAVL3, ATP6V1B1, CFAP52, MYCBPAP, MIOX, ADAMTSL4, CPA1, EFS, TMPRSS13, OR5H6, GALNT10, IZUMO2, LRFN2, TSNAXIP1, MYO3A, ZSWIM2, OR2T2, DNMT3B, CDK6, CNTNAP5, HOXA1, ADH6, SEC16B, PLA2G2C, HOXC6, CFAP184, CNGA4, LHFPL7, NACAD, POLQ, FBLN1, CIP2A, SLC47A1, STARD6, PAX3, CARMIL2, ZDBF2, SLCO2A1, OR52L1, SLC22A8, EPPK1, CLDN9, SERPINA5, HGD, PDYN, ACSL5, COLEC12, HEPACAM, COL19A1, PAPLN, TRIM29, OTOF, F2RL2, ZBP1, PEG10, ZNF229, SORCS1, TAS2R1, SPTBN4, STAC2, OR8B8, TMC1, KCNH5, CREB3L4, STXBP5L, OR52E2, CCDC3, COL10A1, PKHD1L1, CDC25A, ZSCAN10, SYT9, SEZ6, PRDM9, CCDC13, USH1G, HSD17B3, BMPR1B, SCN10A, SEMA4G, PAEP, CHRD, ELOVL2, LRRC43, LGI2, PCDH10, CLEC18A, OR5M10, OR52W1, PPFIA2, PCSK1, GAS2L2, GRID2, CPLX2, TMEM114, RTN2, MRGPRX1, EPHA6, TMEM63C, FGA, SLC4A9, TH, ACTL6B, OR52K1, CFAP300, EID2B, CNR1, LRP8, VCAM1, TAFA1, CLDN16, SPATA22, SPON1, GPR153, MAPT, ESRRB, MCM4, IL12RB2, PRODH2, OR3A3, DYNLRB2, POGLUT2, MAST1, KRTAP10-10, ITPRID1, RNASE4, NPAS3, DPYSL5, DLGAP5, SBK2, PROK2, PLCXD3, PRELID3A, OR56A3, GSG1L, SERPINA11, GRM1, TMTC1, FAM194C, KIRREL2, CYP4X1, LRRC23, NXPH4, OR13A1, ZNF516, MT1M, ARSI, OLFM2, ERBB4, MGAT4C, GDPD5, RPH3A, IGF2BP1, CHIA, AMER2, PPARGC1A, CRMP1, NTMT2, ZNF560, CDH26, LRIT1, OR1S2, SEMA3E, NBPF6, HOMER2, ADARB2, PHACTR3, GLT1D1, TRHDE, XIRP2, GALNT8, HOXA3, ANAPC4, MGAM, SLAMF7, CLDN10, RSPH1, TRIM46, IYD, SLC14A2, OR4C6, RFC4, SGCG, ALK, DMBX1, CPS1, OIT3, PCDHA12, PDCL2, RBMXL2, FBN3, CWH43, ADAM7, SPOCK3, HOXA9, MORN5, CHRNA7, PCDHB1, SACK1B, OR2C3, KNG1, DRC2, RIMS1, CAND2, FAM13C, KCNH7, DRC1, MDGA2, SLC6A19, ATP1A3, KCNA6, HENMT1, CD300E, FAP, B3GALT1, KIF2C, KCNJ4, SERINC2, RAD51AP1, CLXN, SORCS3, UNC13C, GAST
Column: 12859_2017_1891_MOESM6_ESM.xlsx-Sheet1-Additional_file_6_-_Summary_of_1273_non-SMGs_showed_different_expression_patterns_in_the_groups_of_histological_type_patients
Caption: the Type I and Type II groups of ECs showed that 1273 out of 9**6**  Summary of 1273 non-SMGs showed different expression patterns in the groups of histological type patients. (XLSX 95 kb)

Paper: PMC5751793
